Paper: PMC9826600
Gene lists read by software from the paper's tables and supplementary files (Rummagene). Names were converted to human gene symbols, whatever the organism studied; row order is not kept.

Column: 13148_2022_1417_MOESM3_ESM.xlsx-TopGO_HD_all_FigS2B-common
Caption: (Fig. 2D). Despite this large proportion of isolated CpGs, DMRs were discovered, resulting in 97**3**  Additional file 3. Complete list of significant GO terms
Genes (30): ANO6, ATF6B, ATP7B, BASP1, CCR6, CD1B, CTNNA3, EBF2, GSTO2, IKBKB, KPNA6, MIEN1, MTERF3, NSMCE3, NUDT15, OTX1, PKN1, PPP2R2A, PRKCZ, PTRH2, RACGAP1, RECK, RPS15, SMOC2, SPON2, STX18, SUCLA2, SYTL2, THBS1, UNCX

Column: 13148_2022_1417_MOESM3_ESM.xlsx-TopGO_HD_hyper_FigS2B-common
Caption: (Fig. 2D). Despite this large proportion of isolated CpGs, DMRs were discovered, resulting in 97**3**  Additional file 3. Complete list of significant GO terms
Genes (12): CCR6, CD1B, CTNNA3, HMGN5, IL22, MEIS1, PKN1, PRKCZ, RDH16, SMOC2, SPON2, VIPR2

Column: 13148_2022_1417_MOESM3_ESM.xlsx-TopGO_HD_hypo_FigS2B-common
Caption: (Fig. 2D). Despite this large proportion of isolated CpGs, DMRs were discovered, resulting in 97**3**  Additional file 3. Complete list of significant GO terms
Genes (25): ANO6, ATF6B, ATP7B, BASP1, CLK2, EBF2, GSTO2, IKBKB, KPNA6, MIEN1, MTERF3, NSMCE3, NUDT15, OTX1, PPP2R2A, PTRH2, RACGAP1, RECK, REEP1, RPS15, STX18, SUCLA2, SYTL2, THBS1, UNCX
